Paper: PMC12703969
Gene lists read by software from the paper's tables and supplementary files (Rummagene). Names were converted to human gene symbols, whatever the organism studied; row order is not kept.

Column: DataSheet1.pdf-0-Unnamed_1
Genes (6): JUN BIRC3 RIPK2 TLR1 IL1B SLPI

Column: DataSheet1.pdf-0-RIPK2
Genes (12): MAPK3 JUN CXCL8 TLR1 FADD NLRP3 CXCL1 SLPI TLR2 IL1B LCN2 TNF

Column: DataSheet1.pdf-4-Gene_name
Genes (84): CRP NOD1 MAP2K1 PYCARD NLRP1 SLC11A1 MYD88 TIRAP NLRC4 CARD9 RIPK1 NOD2 RELA BPI CAMP TLR6 TRAF6 CCL3 MAPK8 SUGT1 LY96 FADD CHUK IFNB1 TICAM1 IFNA1 CD14 MPO TLR9 DMBT1 CXCL1 MAP3K7 RAC1 IRAK3 MAP2K3 TICAM2 CARD6 CXCL2 NAIP MAPK14 RIPK2 CASP1 SLPI IRF7 CASP8 AKT1 JUN BIRC3 CTSG HSP90AA1 TLR1 MAP2K4 PRTN3 PSTPIP1 NFKB1 APCS NLRP3 LBP IL6 TLR5 TLR4 LTF IRF5 CCL5 IL18 TNF LCN2 MAPK1 XIAP PIK3CA IKBKB IL12A TNFRSF1A IRAK1 MEFV TOLLIP MAPK3 IL1B NFKBIA CXCL8 ZBP1 TLR2 IL12B LYZ

Column: Table1.xlsx-Table_1-RT_Profiler_Array_of_BCM_SE_BCM_SL_BCM_SA
Genes (65): JUN XIAP TRAF6 MAP2K1 LCN2 PYCARD CXCL1 IL6 BIRC3 CARD9 IFNA1 MAPK14 MAPK8 AKT1 CD14 IL18 MEFV IRF7 TNF CCL5 RELA NFKB1 CASP1 CHUK MAPK1 CARD6 MAP2K4 HSP90AA1 TLR1 TLR2 IL12A SLC11A1 TIRAP IRF5 NAIP MAP2K3 IRAK3 TLR6 RIPK2 TNFRSF1A FADD RAC1 SLPI IL12B RIPK1 CCL3 NOD2 NOD1 CAMP TLR5 TICAM2 MAP3K7 NLRP3 PIK3CA TICAM1 BPI TOLLIP MAPK3 IKBKB MYD88 LY96 SUGT1 TLR9 CASP8 CXCL2

Column: Table1.xlsx-Table_2-Unnamed_1
Genes (58): SUGT1 HSP90AA1 IL18 NOD1 TLR2 SLPI IRF5 NOD2 RAC1 PYCARD CXCL1 TLR9 TLR1 MAP2K1 TICAM2 TLR5 CARD9 BIRC3 RELA TICAM1 TOLLIP AKT1 CASP1 IRAK3 CASP8 TRAF6 CD14 MAP3K7 PIK3CA IKBKB MAPK3 IFNA1 CCL5 NFKB1 CHUK LCN2 RIPK1 TNFRSF1A NAIP TNF XIAP LY96 IRF7 MAP2K4 JUN FADD MYD88 MEFV TLR6 MAPK1 MAPK8 IL12A RIPK2 NLRP3 CXCL2 CARD6 MAPK14 MAP2K3

Column: Table1.xlsx-able_3-Unnamed_1
Genes (60): XIAP NLRP3 LCN2 RIPK1 TNFRSF1A NFKB1 TLR1 MAP3K7 MAP2K3 MAP2K1 MAP2K4 MAPK14 TICAM1 PYCARD CHUK IKBKB PIK3CA CCL5 HSP90AA1 NOD2 IL12A IFNA1 CXCL1 TLR2 MEFV RIPK2 TOLLIP SUGT1 RELA CASP1 JUN CASP8 TLR9 MAPK8 IRF7 NAIP TNF MAPK1 FADD LY96 SLPI TLR6 CD14 TLR5 AKT1 IL12B IL18 TIRAP TRAF6 MAPK3 TICAM2 CARD6 MYD88 BIRC3 IRF5 CXCL2 IRAK3 RAC1 NOD1 CARD9

Column: Table1.xlsx-Table_4-Unnamed_1
Genes (62): IKBKB TOLLIP NFKB1 MAP2K3 TIRAP BIRC3 SUGT1 IL12A PIK3CA CARD9 CCL3 TLR9 NAIP NOD1 PYCARD MAP2K4 CD14 LY96 NLRP3 JUN TLR2 MAP2K1 LCN2 MAPK14 IL6 RELA TLR5 TRAF6 HSP90AA1 IRF7 MAP3K7 CHUK MAPK3 SLPI CXCL1 MEFV IFNB1 IFNA1 FADD CASP8 IL18 AKT1 TICAM1 TNF MAPK1 CARD6 CCL5 TLR6 RAC1 CXCL2 CASP1 RIPK2 XIAP TLR1 IRAK3 MAPK8 RIPK1 TNFRSF1A IRF5 NOD2 TICAM2 MYD88
